Source: Rummagene, which extracts columns of genes from supplementary tables. Genes are given as human symbols even where the study used another organism, and not in the table's order.

Genes (18): AP3B1 ATP6V1B2 BDP1 CAST DMGDH GXYLT1 HOMER1 ITPKB MTFMT MUC16 NBPF1 NFATC1 OBSCN PAXBP1 PTCD2 TUBB8 URB1 USH2A
Column: fcvm-04-00058.nxml--Gene
Caption: were previously implicated in CHD, nor were they implicated in a FOXC1 partnership (Table **4**)  Variants inherited from the father alone and not present in other siblingsGXYLT1MTFMTMUC16PAXBP1SDHAP1TUBB8URB1AP3B1ATP6V1B2BDP1CASTDMGDHFAM182Agcnt4HOMER1ITPKBNBPF1NFATC1OBSCNPCDHA1, PCDHA2, PCDHA3, PCDHA4, PCDHA5, PCDHA6, PCDHA7, PCDHA8PTCD2USH2A

Paper: PMC5611365
